Paper: PMC11437678 (part 2 of 2)
Gene lists read by software from the paper's tables and supplementary files (Rummagene). Names were converted to human gene symbols, whatever the organism studied; row order is not kept.

Column: iovs-65-11-43_s006.xlsx-1d_0d_DEG_all_RNA-Unnamed_0
Genes (1820): MAGED2, PRKCSH, SOX7, LRIG3, MCMBP, PRKCI, CAPN15, ECH1, CKAP4, OARD1, CLDND1, PDCD4, PPTC7, SDC1, DDX3X, SLC25A4, FOXJ3, PITRM1, NDUFA10, RASD1, MGAT4B, AREG, ABCA5, ZNFX1, CRYL1, DDX39A, PPP1R16A, RNF170, ANKRD26, NDUFB10, RAB10, SPRING1, HSPB1, DEGS2, PGLS, SSPN, RIOK1, RGS14, LGALS3, RPS6KA5, PRIMPOL, POLR1G, EXOC3, GPT2, UCK2, TLCD2, SKIC3, HERC1, MARCHF6, S100A6, SLC25A30, MPHOSPH8, OTX1, COPS8, PHF3, TASOR2, ECE1, ANAPC11, RNF213, LIMK2, PTP4A1, TM9SF3, KAZN, AHNAK, PJA2, TRIB1, FAM76A, EMX2, NR4A2, NDRG1, PPIF, SACK1G, EGR1, MACC1, CCNI, APMAP, SIGIRR, USF2, TNFAIP1, SMDT1, TMEM106B, BAZ2B, SPARCL1, POLR1C, ARSI, TMCC3, ZNF750, TNFRSF1A, DLL1, SH3BGRL, MDH1, SNRPD1, FAXDC2, SLC17A5, PCDH7, RPS20, RRP1, CREG1, HIF1A, GALE, PPP1R15B, CKLF, KRTCAP2, ATP1A1, BTG2, B4GALT5, TXNDC17, ATRAID, NOB1, JADE2, GEM, HSCB, TUT4, KIDINS220, AEN, REEP3, MIF4GD, DDX27, CTF1, SDC4, CD68, VPS28, TJP1, FAM32A, NOL6, DDR1, BCAP31, HM13, IFNGR1, NDUFAF3, MRPL10, PXDC1, IGSF9, PPP4C, FOSB, PPP1CB, KDELR2, ARRDC3, ZNF331, FUBP1, LRRC8A, MRPS30, PAK2, KRT3, UBE2V1, TIMP1, SCP2, CCT2, HMCES, SLC35D1, ETF1, RAC3, DAPL1, TEX264, CST6, GAL, SEC61G, POLR2D, RIDA, RRAS2, PFDN2, DUSP2, VAV3, LRRC58, ADD3, EGR3, HNRNPDL, TEF, NIPSNAP2, MRPL15, CAV2, RABGAP1, MEIS2, CSRP2, VCPKMT, GSK3B, QARS1, NAB1, USP47, CLIP4, PLCH2, SAMD1, PDLIM5, ISG20, HMGB1, LAMTOR3, OLFML2A, CRY1, TET2, XRN2, IK, NANS, TFAP2A, ITPRID2, RSF1, EXPH5, SERPINB2, DPY30, PKP2, TRADD, ZNF358, LMO4, EAF2, KCNK1, TMEM45A, MTAP, FXR1, EBNA1BP2, SGK1, ST3GAL1, LEO1, MUC1, FAT2, CSNK1A1, NUCKS1, UPF3B, PCBD1, APC, SEC24A, CXADR, PLAU, CPNE3, TSC22D1, LYAR, LAD1, PPP2CB, CALU, TNFAIP8, UGCG, GADD45B, RFNG, UBC, IDH3B, ZDHHC8, DAB2IP, RSL1D1, BCLAF1, DNAJB1, CENPX, DHRS9, IGFBP5, LRIG1, STK35, POGZ, ANAPC16, CTNNBIP1, COMMD9, CHD6, DDIT3, BAZ1A, SEMA3C, PSMA3, IL6ST, HNRNPAB, KLHL14, AVPI1, ZFP90, NUPR1, NIPAL1, FGFR2, HCFC1R1, CAVIN1, HNRNPH3, WNT4, WASHC3, RAD21, SPINT2, PMPCA, PITPNB, TUBB6, RRP7A, AUP1, R3HDM2, ADGRE5, TNFSF10, TGFBR1, MT-ATP6, RBM17, VPS13B, ANKRD50, BTBD2, PROM2, SURF4, CSNK1D, TPM1, EIF3F, LSM3, PLGRKT, PPRC1, EIF3D, TOMM5, COQ9, RAB11FIP1, WBP1L, NUMA1, PENK, ACVR1B, KIAA2013, HMGB2, PTN, CST3, AGRN, PPL, KMO, ATF4, MICU1, BCL9L, GNAI2, TMEM86B, AGL, ZNRF2, EIF4G2, NDUFA7, METTL21A, CTSV, NIN, WDR43, TRIM28, PPARD, WNT6, RNF167, NET1, ZFTRAF1, KRT23, SNX2, EPHA1, LYN, ARL3, MAF1, RNASET2, ABCE1, SGMS2, STAU1, NFKBIA, PPP1R35, BLZF1, TMEM40, GRPEL1, LUZP1, PLK3, KIT, ADH1B, TMPRSS2, ATG12, SEC14L1, KRT7, TNIP2, SLC30A7, TOP1, RBM47, DHX29, SAT1, ACSL4, MRPS18B, SPSB3, VDAC2, CTSL, KRT13, ATP6AP1, LRRC59, ETFRF1, ABI1, THEM6, ZDHHC5, SH3YL1, TFRC, DNAJA2, PINK1, TP53I11, PSME4, TMED3, MSLN, NFKB1, TCF4, BBOX1, MAP2K3, NPC2, PCYOX1, SCRN2, ANXA5, SESN1, RPS6, CAPZA2, DCN, PFKFB3, AGFG1, YWHAG, NABP1, NSD1, WFDC2, CLEC2B, CD82, PABPC4, MT-ND1, BRD3, LAMC2, TRIM2, RRBP1, MBTPS1, ADAM9, IL1R1, BUD23, VCP, PPP1R14C, ELL2, GTPBP4, OSGEP, RTN4, SPATS2L, NT5C2, SETD7, BACE2, FOXN3, SESN3, ATF3, ZFHX3, PCMTD1, HOMER2, TNFRSF10A, OGFR, MAL, BRI3, VSIR, ERICH5, IFT25, PRPF6, EFHD2, AGR3, RAB34, S100A14, EGR2, HES1, DDRGK1, NFIX, QDPR, ETFB, AGPAT2, BUD31, HDLBP, SIK3, SNAI2, AKR7A2, SF1, SACK1B, VRK2, RALA, POSTN, DUOX2, PPDPF, SEMA3F, ERF, SMARCC2, WDR55, JPT1, IGFBP7, AHCTF1, ITM2B, MAP3K1, STMN1, TGFB2, ITFG1, BTBD6, TCF7L2, MTPN, MFSD12, FST, GPRC5A, RPL7L1, CEP19, GTF2I, PCK1, FRA10AC1, PROS1, TPRG1L, ZBTB20, NCOR1, PRRG4, TSC22D2, DEFB1, GRINA, MED15, TOP2B, CENPC, RARB, ZNF638, TCAF1, CHP1, CDC37, PAX6, RPL10, POLR2G, PNKD, SELENOT, BZW2, YBX3, ZC3H6, MDM2, COPS7A, RALBP1, LYPD3, BAD, TGM1, ULK1, VEGFA, EIF1, MCTP2, EPGN, TMPRSS11D, ASB8, ASH1L, NDUFC1, OSGIN1, TFG, TEC, ZBTB4, MGLL, TBCA, CFAP298, APOBEC3C, EPN2, HSPA5, NBR1, GSTM3, SEMA4B, SOSTDC1, UXS1, ACTR2, PRAG1, MOSPD3, DSC2, KLC3, SUMF1, DUSP1, FBXW7, AMACR, DMRTA2, RASGRP1, TMTC3, THOC7, STRAP, PER2, GLT8D1, HAPSTR1, PXN, RXRB, DNAJB2, PBXIP1, TWF1, LAMA3, BCL7A, CYCS, DHX32, GCC2, GPR155, FOSL1, NKAP, IRF7, SF3B4, PMVK, TGFA, MAFG, AKR1A1, PITX1, FBXW11, YES1, AP2M1, CELF2, EPHA4, SELENOS, NDUFAF4, TSPAN1, IFRD1, CBR3, CAPN12, GAMT, TADA3, LARS1, KRT12, RNF149, ATP5MC2, ZNF827, ITGB1, ABCF1, ZNF395, THSD1, GPX1, RIPK4, GJB4, LGR4, TMEM131L, ANXA2, LYPD6B, AMD1, EIF3A, PLK2, TNFRSF19, UACA, SOD2, ANKRD37, BCAR3, HSPH1, RAB7A, ZBTB44, OSBPL2, DDX6, FDX1, CD81, ARF4, CAB39, ID3, CTBP2, RNF20, KPNA2, DECR1, IVNS1ABP, HNRNPU, UPP1, SAR1A, SCARA3, NT5C3A, EIF4E, SLC12A2, UNC45A, BCAM, IDI1, NUCLEOLIN, FOS, MAP4K4, IFI27, PARM1, ITM2A, PPA1, RNF13, TINF2, TMEM63B, CPSF6, NOP16, TNNT3, PCMTD2, F3, GPS1, CIRBP, JDP2, EIF4A1, PPIA, HNRNPK, SWAP70, PATZ1, GAREM1, PLD3, CHD7, GNL2, RPL32, NUDT7, STAT3, ACP5, EFNB2, ZBTB7C, DHRS3, SNRPB, GIPC1, CCL20, NISCH, COA5, SNX18, CYP26A1, PBLD, N4BP2, TIMM29, EIF4G3, LARP1B, ZCRB1, CETN3, ERBB2, ALDH1A3, TFB1M, LARP4B, CDH3, PIK3C2B, ALKBH2, RAB21, ARCN1, FAABTP, GALM, MVK, NUAK2, ITGA2, FLYWCH2, SQSTM1, SERP1, APP, PRDM1, PHF5A, IER3, IFI16, LLPH, POLR1H, NAP1L1, JAG1, FBXL3, UCHL3, SIVA1, UAP1, NDUFV1, PEA15, AUTS2, ARHGAP10, TMEM179B, EHF, METAP2, RBM25, WSB1, TPM3, AGR2, TOM1L1, CTSB, SERPINB1, NSUN2, TUBGCP5, NR2F2, TRIP6, RBM8A, RNF19B, RAB13, NKTR, NUP50, ISCU, TRIP10, DPP7, BAIAP2L1, PPP3CA, TRAF4, F2RL1, MTG1, HNRNPUL1, ATP2B1, THYN1, RNF10, CAPRIN1, RUFY3, SFXN1, ABI3BP, MYCL, CHORDC1, MAP2K1, RNASEK, SDCBP, EIF4EBP1, NDUFS8, CDCP1, TRIM36, H2AZ1, FHL2, CILK1, CLIC4, EMP1, DDX52, ERGIC1, SERPINE2, CLDN1, E2F4, RDX, SERTAD4, CDKN1A, ZC2HC1A, SAMD9, HSF2, PLA2G4A, NAA20, KRT27, PPP4R1, PYGL, CUEDC2, MAN1B1, MAST4, SLC22A17, UBTF, RAB11A, DDX1, RARS1, FOXC1, CLIC1, PARP10, ARHGEF28, MYC, CXCL17, DSG2, EVL, KDM7A, ZNF451, EFNA1, GLRX3, IMP4, ENDOG, GABPB1, CD74, TNFAIP3, ADGRG1, GPNMB, RCOR1, MTRR, TMEM106C, TMEM51, BZW1, TLE3, MYLIP, KRT16, AKAP9, NR3C1, SPEN, BCL10, RRAS, CDK16, MDFI, OTUD4, ATP6V1D, CCT8, STRN3, RNF11, NFKB2, TUBA1C, CNIH1, EIF2S1, DSC3, ATP5IF1, PTPN1, REX1BD, TXNRD1, EGFR, VASP, TFDP2, MT-ND3, CXCL12, PNO1, BBX, EIF5, IL1RN, ORMDL2, SERINC5, LAMTOR1, HMGCL, SMIM7, METRN, TLCD1, ATF7IP, BAK1, RERE, FGFR1, NAMPT, ITGA3, ZNF207, TST, MAGOH, RSBN1L, PDF, SNRPN, KLK10, WDR46, TUT7, PSMD13, YIPF3, FARSB, BLTP1, TP53I13, SMC6, KCNN4, FAM53B, TP53BP2, MXRA5, KARS1, PFN1, NOLC1, ID1, SMARCD2, SRXN1, WARS1, MT1X, CD109, KIF2A, KRT24, CD44, LAMB4, GTPBP3, SLC35B2, FGFR3, HSP90B1, SSB, SRP54, AKIRIN2, RNF181, CLK1, OAT, BOC, ARG2, SFN, BID, BLOC1S5, NLK, MALL, RAB14, CDKN2B, GRIA3, JAG2, PRDX2, FAM107A, FBLIM1, CA12, KPNB1, ARL2, CCPG1, NDUFS7, PBX2, EVPL, ST3GAL4, RELL1, FKBP11, GAPDH, WDR26, C12orf57, ETHE1, OVOL2, PPFIBP2, VPS37B, ST3GAL6, GRTP1, ZNF608, KRT19, MRPL12, CLDN7, FOXP1, TSC2, HSDL2, S100A4, LMF2, CCDC117, SLC6A14, LAMA5, GSPT1, TMEM167A, UNC119, FBXL15, HP1BP3, MMP1, PLLP, DDX56, FERMT1, FOSL2, FAM234A, STX16, PER1, YTHDF1, IGFBP2, SKIL, PHLDB2, PDLIM7, SDCBP2, CBX6, XRCC5, MIDEAS, SYPL1, RTKN, IL4R, GNA13, PAFAH1B3, LAMTOR4, CDIPT, DPH3, RAB31, ARFGAP3, ACTR3, GYG1, TARS1, GRHL3, NCOA2, HTATIP2, ZMIZ1, ACTG1, PDCD5, NDUFB7, EHBP1, HDGFL2, SIPA1L2, POMP, SCARB1, FOXP2, SLC6A6, ATP1B1, XDH, CAMSAP2, RAC1, CXCL14, ACLY, OSR2, ARHGAP35, FLOT2, RCOR3, MAP4K5, UBE2D1, LMNA, RHOD, PALMD, DNLZ, SLC38A1, ECI2, DMAC1, CMAS, SYTL1, CEP290, PHIP, PES1, PICALM, KRCC1, SLMAP, NAPG, ARL2BP, ATP23, PI4K2A, PPP1R12B, NUS1, DENND2C, TERF1, UBE2L3, NOP58, EEF1D, ATP6AP2, WDR1, SLC25A5, MCCC1, HSP90AA1, FRZB, LBH, CYP26B1, ECM1, C9orf78, GLO1, PDK3, ZNF703, PPP2CA, ZPR1, EPC1, UBE2H, PPM1G, ESRRA, DHX15, PNPLA8, COMT, ITSN2, ELOVL1, KLHDC2, PTP4A2, CRYBG1, DAXX, CTDSPL, ZYX, IL13RA1, TMPO, CUTA, STING1, RPL5, PTTG1IP, TNNI2, PLEKHB2, LSR, XG, KRT6A, TRPV4, PSME2, EIF5B, CD151, SORL1, LRG1, DKC1, BNIP3L, POLR3E, FBXO8, GPR87, SH2D5, DBP, CYB5R3, MOXD1, CPE, UFL1, RNF39, GSTO1, ALKBH7, HIGD1A, EIF3J, HSD17B4, PHF14, TUBA1A, HR, ARHGAP1, R3HDM4, MAL2, ZNF652, ITPR3, UBE4B, TUBA4A, TMEM8B, VEZF1, ZFAND5, TSPO, NOP53, MAPKAPK2, RAB40C, XYLT2, CCNG2, CCDC34, PLS1, DGCR2, FIS1, JADE1, RPAIN, FAM178B, PSMD12, DUSP23, PADI1, ATP10B, NFS1, WNT3, PCDH1, GCLC, RAB5IF, PRDX5, NFATC2, CRAT, DUSP5, ANKRD10, KMT2E, TMEM9, LAMB1, OSBPL1A, EPHB6, STK24, EFS, DCUN1D5, RUBCN, RPRD2, LRRFIP1, CFAP410, ISOC2, KBTBD4, TCOF1, TMEM50B, HSPD1, BOD1L1, SLTM, MOB2, ANP32A, PTPRE, SLC25A25, SLC41A1, CCDC149, NOL10, CAPN2, OXR1, MACF1, KRT5, SULT2B1, ADH5, ANXA1, FSCN1, FAM3C, TSHZ1, TP73, CYRIB, RBPJ, NSDHL, CTSD, CIRSR, COMMD7, TSR2, CNN3, PGAM1, HLF, SSNA1, YBX1, RELA, DNAJC5, ZKSCAN1, KLF9, SMAD5, CREBL2, DCTN3, MCUB, FTL, DTNBP1, WDR83OS, LSM12, SLC28A3, KRT17, ENTPD3, PIM1, OXSR1, RASSF6, SLC25A36, DPYSL3, MEIS1, LPAR3, SPAG9, SEC11C, PHC2, TACC1, NUP153, TBC1D9B, ALDH3A2, EIF2D, TMEM42, SLC39A3, EEF2K, ERAL1, COXFA4L2, MYO1B, CRK, GNL3, BCKDHA, SATB1, SLCO4A1, ITGA6, MYD88, PLEKHA1, FECH, ELOVL5, KLF3, ROGDI, LMO7, EGLN3, TGIF1, IGF2R, ETAA1, GLS, SHARPIN, LDB1, SRSF11, GPX2, TSR1, NRBF2, RAPGEFL1, ZFP36, LETM1, TXN2, DNAJC2, HACL2, SNU13, TMSB10, RAB43, KLHDC8B, TIPARP, ITGB5, ACBD5, MYH14, CSAD, CCDC112, TIA1, LDAF1, CTR9, ATRX, HAS3, NR4A1, EHD1, S100A16, TNRC18, ID2, RREB1, BNC1, ERP29, EIF3B, SLC7A5, CHMP2B, FYTTD1, MRTFA, FGD6, ATXN10, PTK2B, RESF1, PRPF38B, WDR3, ERO1A, MAPK1IP1L, IL18, SSH3, TUBB4B, NPEPPS, APCDD1, S100A2, TIMP3, ARSD, SLC2A1, SLC2A14, HSD11B1L, GRAMD2B, SQLE, TCF25, SLC26A2, SLC25A11, CNTN4, TOB1, ZNF706, AP3S1, KRT15, ACOT13, CCT4, FN3KRP, FAM50A, NPEPL1, KDM6B, ZDHHC12, MALSU1, NF1, ZFAND6, CLCN3, ZNRF3, BAIAP2, REEP4, RASA2, IGF2, MVP, PPP2R2A, DST, HK1, SCOC, XPA, SLC7A8, EZR, FAM135A, NMT2, SPCS1, SMIM19, PI3, PTGES3, HK2, LGALSL, CHTOP, MTFP1, MAT2A, CD276, SMARCA2, NOP10, TXNL4A, TCERG1, ARPP19, TES, METRNL, FABP3, ARHGEF3, ETS1, HMOX1, BPHL, ARID1B, DDX21, RAD51AP2, APOBEC3A, SMG1, CDC42BPG, ZNF462, TMEM59, TIMM17A, ZNHIT1, WLS, IL20RB, RALB, HSP90AB1, ASB2, UPF3A, TSC22D3, PDPN, SYNE2, PLPP1, TIMM10, GSTK1, PIK3R1, NECTIN1, SH3GLB2, PRELID1, S100A10, RBM41, CALR, EHD4, PSME3, PDHB, GRHL1, TAF1D, NAA50, SNAPIN, SAT2, USP22, NUDCD2, PISD, PELI1, NME3, DGUOK, UPK1B, FAM3D, PALM, ADGRF1, NIPBL, TP63, HPF1, NR1D2, RRP15, RPS4X, MIMS2, ANAPC13, CDKN1B, MRPL14, BEX2, NUCB1, NOP2, ASF1A, CHD9, IRF3, GRB7, PTPRF, ARHGEF2, COMMD3, KRT32, RNF126, METTL23, PRMT1, WNT10A, NUDT16L1, EAF1, TENT5A, XPC, NFE2L2, NIFK, CXCL16, EPS8L1, FAM169A, COQ8B, TOMM40, PSIP1, DIPK1B, ASAH1, CAST, SFPQ, UBA2, FKBP8, VAMP2, MAPRE1, ZMYND11, APOE, KAT2B, TAOK3, UFM1, HSPA14, CARHSP1, MACO1, GARS1, DUSP6, SLC4A7, PA2G4, TCEA3, ZNF292, APH1A, ABRACL, CHMP5, MET, CCDC6, BMP7, INTS10, DCUN1D3, PHKB, RPS3A, AMMECR1L, TGM2, SAMM50, PRRC2C, CPXM2, EIF4G1, MARCKSL1, CTSC, PIM3, CEMIP2, PDE7A, NSL1, PBX1, TBC1D17, SRSF2, FLOT1, HIVEP2, FAM89A, CHCHD10, NTRK2, SH2B3, MTHFD2, PIK3IP1, EMP3, MAZ, UBE2D3, TIMM21, TNFRSF10B, NIBAN2, ARID4A, OCLN, SNRPG, RAN, TMEM41B, DDB2, EIF3C, TMEM14C, NR2F6, CAPG, ACSS1, PPP1R3C, PNISR, SRSF10, CYP27A1, VAPA, FAM110C, SERPINB8, TMEM101, YWHAZ, HINT3, ANO1, ACTR1B, NECTIN2, MKNK2, ADNP, PLEKHG3, VPS11, MARK3, CASP7, E4F1, CD63, RBMS1, PTRH2, SLC23A2, C1orf35, COX16, CRIM1, CCT3, PLAAT2, PLEKHH3, NOP56, CP, PBDC1, SEC11A, IDH2, MAFF, C1QBP, MT3, ING2, ICAM1, RERG, RPL10A, MAP1LC3B, IER5L, ERRFI1, FAM162A, NDUFAB1, NDUFA8, IL20RA, CEBPZ, TIGAR, HEATR1, KITLG, FMC1-LUC7L2, KLK13, CXCL8, PLAT, EPHA2, TP53INP1, ETNPPL, KTN1, PHLDB3, SRPRB, BTBD7, RGS2, WBP1, VMO1, LTBP4, IFNGR2, VMP1, NSMCE4A, EML2, MT-ND2, STK17A, RTCB, HYI, TPM4, LTBR, CRY2, TRIM7, RWDD4, PSMD8, SERBP1, BCL2L1, IRF6, WWTR1, TRUB2, THBS1, CAPZA1, VPS36, CYSTM1, HYPK, UTP4, DSG3, EMB, ENO1, MMP10, RNPC3, ELOC, CD2BP2, HBEGF, GSTA3, PTPRA, GALNT3, MSMO1, BTF3L4, CSKMT, ZFP36L2, SLC7A1, SEC62, TTC9, TNRC6C, NOTCH3, BCL11A, LASP1, KDELR1, S100A8, CPNE8, BMP2, RAMP1, UBAP1, ARPC5L, CIC, MT-ND6, GRHL2, HINT2, TNFRSF10D, CPM, BCL2L11, TAMALIN, PSMD1, RETREG1, TDG, CBR1, NDUFS3, ECHDC3, MSX2, SACK1A, SLC16A3, VGLL4, CCDC51, HAGH, STX6, KDM3B, BPTF, HES2, CSTB, MPG, EIF6, LY6D, CALD1, GLUL, CALM3, RRP9, TATDN1, EPAS1, ANK3, PSMB1, BEND5, EIF1B, CCT7, MAPK6, CTNNA1, CTPS1, MRPS34, CASP6, CD55, NIPA2, PCNA, TNS4, GOLPH3, CARD10, NDFIP2, ISG15, SBDS, GPHA2, OVOL1, VPS13C, PSMD7, ATP13A3, RETREG2, RFC1, RCL1, RPF2, NR1D1, STOM, TXNIP, SLC27A3, FUOM, PYCARD, EHMT2, RB1, CLCF1, ZNF503, ACOT7, MXD1, UBA1, MYCBP2, MRPL22, VEZT, NOP14, HNRNPC, BHLHE40, TMEM265, ING4, SIPA1L1, SERPINB5, TNFRSF14, MPZL2, VEGFB, CHPT1, S100A9, RNPEP, SERPINA3, PLPP2, XPO6, PMEPA1, CDK5RAP3, CWF19L2, DDA1, ECHDC1, MXI1, RPA2, STAT1, CALM1, DNASE2, BRIX1, PTGS2, RANBP2, RAP1B, MIS18A, PTBP1, UTP11, TFAP2C, HBP1, CELSR2, STUB1, CDK2AP2, SUCLG1, PIP, TMEM176B, ZZEF1, NME4, ETV3, ACTN4, HLA-DRA, GADD45G, MPZL3, GIT1, ELOA, CNOT12, MSN, MYDGF, PER3, GNG12, TIAM1, OS9, NAA15, CXCL6, PUS7, SLC20A1, OSMR, PIEZO1, GSTM5, PLS3, NCEH1, CORO1C, EMP2, TXNDC5, AQP5, DUSP7, SERPINE1, JAGN1, DDX18, ETS2, GNAI3, FOXA1, TRPM4, USP28, AP1S1, BIRC3, REXO2, PRRC2B, VPS4B, FRYL, SRSF7, CAMK2G, TMBIM1, MRPL17, GGA2, UBE2Q2, ZFP36L1, B4GALT1, POLR2I, NIT2, CCT5, WAPL, ELL, SMAGP, MAP2K2, MYO1E, BAG1, MT-ND4, MICOS10, SH3RF2, NDUFB9, ADAMTS1, FCGRT, TSPAN4, RGCC, TMED5, NYNRIN, PKP3, RNH1, SNX8, DCXR

Column: iovs-65-11-43_s006.xlsx-3d_0d_DEG_all_RNA-Unnamed_0
Genes (405): KRT23, KDSR, ITGA2, RAC1, CLIC1, GPHA2, ADH1B, MSMO1, EBP, LMO4, CCDC80, ZFP36L1, NHERF1, RBMS1, PI3, NYNRIN, CCNL1, UXS1, MAP4K4, IFITM1, ASH1L, ALDH1A3, RIDA, KRT14, SIGIRR, CP, GLUL, ID1, SULF2, TSC22D3, IFI27, MYC, STK35, LAMC2, ECM1, PHIP, NPC2, ARPC3, NME3, MMP1, CLCA2, TMPRSS11D, KRT19, RPL32, DDX60, ISG20, DYNLL1, GABRP, SPTBN1, EPAS1, CD81, NR4A1, APC, TSC2, MEIS1, STOM, GPR15LG, TP63, BNIP3, DSTN, DDX17, DUSP1, SERPINB6, METRNL, PSMB7, RAB25, LYPD2, BEND5, IVL, MT-ND1, SEC61G, ANXA1, XDH, UPK1B, ROGDI, TMEM40, S100A6, VIM, CRIM1, S100A16, PYGL, GSTO1, OTX1, EIF4EBP1, SYPL1, S100P, FSCN1, SLC38A5, SLC2A1, JDP2, DBP, FOXC1, EGLN3, CSTA, FGFR3, PMEPA1, RNASET2, ARPC2, RFC1, OSR2, ANKRD12, LAMB4, TALDO1, AMD1, MARCHF6, KRT13, DST, SLPI, FAM3C, NUCKS1, EFNA1, KRT15, FGFR2, VEZF1, KRT4, PKP3, GEM, BHLHE40, ASPH, RHOD, ATP5F1E, IL4R, UACA, PENK, DSC3, B4GALT5, SLC6A14, SPARC, WLS, UGCG, GPBP1L1, S100A8, GAPDH, CTNNBIP1, RBP1, CAST, PLAAT2, CDKN2B, LTBP4, ARPC1B, TAGLN, KRT7, FBLIM1, EPS8L1, S100A4, ANXA5, HIF1A, IMPA2, PTGS2, SH3YL1, BCL2L13, EGR2, MT-ND6, SLC38A2, WFDC2, CYP1B1, CLIC3, FOXP1, CSRNP1, ATF3, ACTR3, TMSB10, RAB11A, KRT27, JPT1, ZFP36L2, DCN, LGALS3, BCL11A, TENT5A, ARID5B, F3, LAMB1, FST, RAB5IF, CLIC4, ITGB1, MAP1LC3A, FOSB, NR4A2, MT-ND3, GADD45G, CYP26B1, IL13RA1, KMT2E, MYCBP2, PLK2, PER3, EGR1, PFN1, STING1, ID2, ABI3BP, MT-ND2, MKNK2, ATP6V1D, KRT16, BOC, NR1D1, PIP, MVP, BCAM, ANO1, S100A14, RHCG, SOX15, CSAD, MUC1, TPM2, ACTG1, PLAU, FAXDC2, TEF, LY6G6C, TFAP2C, PCK1, MT-ATP6, MAL2, RPLP0, TYMS, PCSK5, PRDX6, GALNT3, HNRNPH1, DAPL1, PLS3, MEIS2, GPX2, NFKBIZ, ARG1, PIK3R1, TSC22D1, SERPINB5, SRI, TMPRSS11E, S100A10, DHRS9, COL4A2, FAM169A, CASP7, KRT6A, TYMP, RBM47, MYL12A, GADD45B, UBE2V1, RIN2, CYP26A1, SERPINB1, COL1A1, MT1X, S100A9, CALD1, NDRG1, MALL, TMEM167A, BCL7A, APOBEC3A, SPP1, MGARP, TNNT3, CIRBP, TXNDC17, SNCG, TUBA1C, ID3, PPP4R1, ABRACL, RETREG1, IGF2, TPM4, NCCRP1, MT-ND4L, FAM3D, MXD4, BMP7, SYNE2, PER2, PIK3IP1, MDK, IGFBP3, GPRC5A, CAPG, PALLD, SRSF5, CPE, CSTB, KRT78, NICOL1, PTP4A1, CXCL6, PAX6, SDCBP2, DDR1, PPIC, AP3S1, FGFR1, SINHCAF, DDIT3, MPHOSPH8, SERPINE2, IFI6, FTH1, ANXA2, BTG2, LYNX1-SLURP2, PDCD4, TMEM265, ERICH5, ATP1B1, RGS2, S100A13, HLF, AMFR, CTSD, TSTD1, FOS, CBR1, NTRK2, DHRS3, VMP1, IL20RB, SLC23A2, KRT17, NOTCH3, TUBB6, IVNS1ABP, AQP3, PDLIM1, SSPN, TPM3, TNS4, FAM107A, MT-ND5, HBEGF, HERPUD1, MYLIP, NR1D2, VAV3, FHL2, SGK1, EIF6, SACK1A, CSRP2, TUT4, IL6R, KRT24, HMOX1, RASD1, MSN, MT-ND4, ARHGEF3, PLAC8, MXD1, CXCL17, SERPINB2, SPINK5, DDX5, DMRTA2, PER1, JAG1, LY6D, GSTA3, SCEL, CTSL, ETHE1, TGFBI, PGAM1, TAX1BP3, SLC6A6, KRT5, FN1, S100A2, PLEKHH3, EEF1B2, FXYD5, PCDH1, TGFB2, H2AZ1, TXNIP, SLC26A2, PPIF, TPM1, SULT2B1, GSTM5, ZFP36, RAB10, ISG15, ARHGDIB, CARHSP1, AQP5, CTSH, EMB, TGM2, FLNA, XPC, CXADR, PTN, PCMTD1, FCGRT, ATOX1, MT3, TIMP3, CA2, DSG3

Column: iovs-65-11-43_s006.xlsx-DEG_related_to_fig3a-1d_up_only
Genes (290): LMNA, PTRH2, ZFAND5, PRELID1, RAB7A, CD44, RCOR1, ICAM1, MRPL14, MRPL15, AREG, MAPK6, CAMSAP2, EIF3B, TOMM5, UTP4, UBE2D3, UAP1, NAA50, TRAF4, NOP16, NFKBIA, CD109, EMP1, BCAR3, ETV3, PA2G4, PHLDB3, ATP13A3, RRAS2, PBDC1, SAT1, PRDX5, DCUN1D5, NFKB1, MAST4, BZW1, NOP58, PPP1R14C, ZNF207, PPM1G, RNF213, TFRC, TOP1, HNRNPAB, YBX3, MTHFD2, SLMAP, DDX3X, FOSL1, SNRPD1, GNAI3, PICALM, LAD1, CLDN7, SLC4A7, PTPN1, VASP, SLC12A2, NIPAL1, HYPK, PSMD12, SMAGP, PNO1, PNPLA8, GNL3, UCHL3, ZFAND6, PSME2, GAREM1, CNN3, YBX1, DDX21, TNFRSF10A, TMPRSS2, GTPBP4, RBM8A, HNRNPU, MPZL3, VEGFA, ST3GAL1, CXCL16, SIPA1L2, PIM1, STRN3, EIF4A1, RRP1, PXDC1, TRIB1, IL6ST, WARS1, THBS1, NPEPPS, IRF7, BCL2L1, ARPC5L, TJP1, SLC7A5, DUSP6, MDFI, LAMA3, MMP10, AGPAT2, TXNRD1, OXSR1, SERP1, SRSF2, CLCF1, EHD1, BAZ1A, TNIP2, GAL, ADAMTS1, ABCE1, SLC16A3, CBX6, SACK1B, MAPKAPK2, GYG1, TNFRSF1A, ACTN4, HSP90AB1, BCL10, PFKFB3, MYD88, CDKN1A, PITPNB, YWHAZ, PHLDB2, NUCLEOLIN, SLC25A5, PDLIM5, SOD2, PTBP1, CCT2, LYAR, EPHA2, EIF5B, ARG2, SRSF7, SNU13, TRIM28, GNG12, SERPINA3, CRYBG1, CDH3, EFNB2, HSPD1, SERPINE1, B4GALT1, TBCA, F2RL1, ATF4, RAP1B, CSNK1A1, KDELR2, PEA15, PSMD7, EMP2, BZW2, IL1R1, SRXN1, IFNGR1, SPAG9, PRMT1, GIPC1, STK17A, BCL2L11, IFI16, PPP1CB, NOLC1, MAFF, HSP90B1, GRPEL1, LRG1, PTP4A2, SDC4, OCLN, PLEKHG3, NOP56, CCT3, RAB31, VPS4B, SFN, LRRFIP1, FAM89A, TGFA, TMCC3, CLDND1, TP53BP2, DNAJA2, TNFAIP1, PSME4, MACF1, CCT5, RB1, RRP9, NIBAN2, DHX15, SEMA4B, NABP1, WWTR1, CD55, TSC22D2, AGFG1, ST3GAL6, TMEM51, PPP1R3C, R3HDM4, KDM7A, ETF1, MYO1E, GLS, SDCBP, UPP1, HSPA5, CAB39, SQSTM1, PRDM1, WDR43, EFHD2, LASP1, TIMP1, ACOT7, IRF6, YWHAG, LRRC8A, FBXW11, ZYX, MAP2K3, BAG1, PFDN2, LYPD3, RAN, PRRG4, CXCL8, UBE2H, GSPT1, EIF2S1, SFPQ, LRRC59, EIF1, KCNK1, DUSP7, RNF19B, EZR, EHD4, AKIRIN2, RNH1, PLAT, MET, GRHL3, EHF, VPS37B, ADGRF1, ETS2, SLC28A3, SLC38A1, DUSP5, ZNFX1, LMO7, BAK1, ERRFI1, NAA15, SLC7A1, FAM135A, PPP2CB, PSME3, WDR1, RCL1, PHC2, NIFK, FABP3, HK2, LSR, MARK3, SLC20A1, EIF3A, CYSTM1, EIF4G2, EPGN, VMO1, ARF4, EIF4E, CCL20, NECTIN1, IFNGR2, EIF3D, PHF5A, PPA1

Column: iovs-65-11-43_s006.xlsx-DEG_related_to_fig3a-1d_down_only
Genes (101): APOE, PROM2, SCARA3, FERMT1, PLPP2, CCNI, NUPR1, PNKD, ATF7IP, TRIM36, SPSB3, COXFA4L2, SYTL1, LRIG3, OSBPL1A, PYCARD, CA12, CCDC34, PLLP, KITLG, DUSP23, NUDT16L1, ZFTRAF1, ANAPC16, MAP3K1, IGFBP5, MXRA5, GLO1, PTPRF, MRPS34, RALBP1, CXCL14, BAZ2B, IGSF9, RPS4X, KLHDC2, ZNF292, STMN1, RERG, HMGB2, CAV2, ACVR1B, GTF2I, ZBTB4, ZNF703, PIM3, VGLL4, RPL10, ANKRD37, SMARCD2, LGR4, HSPB1, EVPL, TNFAIP8, FAT2, ST3GAL4, OARD1, REX1BD, CCDC6, BBX, FLOT2, FOXN3, TSPO, HCFC1R1, WNT4, ZNF750, HES1, IGFBP2, BCAP31, RARB, TP73, RIPK4, TMEM14C, SNAI2, GRINA, SOX7, NDUFB7, ZC3H6, GPNMB, PPP1R35, LDAF1, ARHGEF28, MIMS2, JADE1, SCOC, LIMK2, LGALSL, TUBA4A, NR2F2, NR2F6, LBH, TMEM9, HBP1, TRIP6, TFAP2A, ANP32A, CHD6, TNFSF10, ZNF395, BPHL, STUB1

Column: iovs-65-11-43_s006.xlsx-DEG_related_to_fig3a-3d_up_only
Genes (104): FAM3D, COL1A1, CP, BNIP3, ABRACL, CALD1, COL4A2, VIM, DYNLL1, TAGLN, SCEL, RAB25, TXNDC17, CLCA2, TYMS, SERPINB6, CAPG, CSTA, TAX1BP3, FLNA, UBE2V1, EEF1B2, SPINK5, RAB11A, PLS3, ATOX1, ETHE1, SPP1, DDX60, SULF2, TMEM167A, RHCG, IFITM1, PKP3, KRT78, ATP5F1E, PPIF, S100A6, SNCG, PDLIM1, CTSH, ARPC2, PALLD, ARHGDIB, SLPI, MALL, PLAC8, PTN, SRI, SERPINE2, EBP, MAP1LC3A, CLIC4, NCCRP1, ARPC3, FXYD5, AP3S1, CCDC80, GPR15LG, ITGB1, GABRP, PSMB7, ATP1B1, DSTN, S100P, NHERF1, ANO1, FN1, MYL12A, LYPD2, MDK, PMEPA1, LY6G6C, TALDO1, KRT14, SPARC, PPIC, TYMP, RBP1, RPLP0, KRT4, NPC2, ATP6V1D, IFI6, KRT7, SPTBN1, ARG1, CTNNBIP1, IVL, LYNX1-SLURP2, S100A13, MXD4, CASP7, CA2, SLC38A5, ARPC1B, CLIC3, SLC2A1, NICOL1, KRT5, CYP1B1, TPM2, PRDX6, TMPRSS11E

Column: iovs-65-11-43_s006.xlsx-DEG_related_to_fig3a-3d_down_only
Genes (71): PCSK5, BCL7A, IGFBP3, DDX5, LTBP4, SGK1, SOX15, SRSF5, IMPA2, RFC1, RGS2, H2AZ1, TNNT3, AMFR, ARID5B, VEZF1, DHRS3, MARCHF6, MYC, GPBP1L1, FTH1, KDSR, FOXC1, MT-ND1, MT-ND3, HERPUD1, RIDA, JDP2, MT-ND4L, DDIT3, AMD1, SIGIRR, CCNL1, MT-ND6, ANKRD12, ASPH, IGF2, NFKBIZ, CSRNP1, DAPL1, TSTD1, MPHOSPH8, ASH1L, HNRNPH1, UXS1, MT-ND5, DDX17, TNS4, BCL2L13, MT-ND4, FCGRT, FGFR1, AQP3, RIN2, TGFBI, DSC3, MT-ND2, RPL32, SLC38A2, LAMB4, MGARP, MT-ATP6, SINHCAF, STOM, IVNS1ABP, ABI3BP, IL6R, TUT4, KMT2E, CSAD, SSPN

Column: iovs-65-11-43_s006.xlsx-DEG_related_to_fig3a-1d_up_and_3d_up
Genes (113): LAMC2, UGCG, PFN1, EIF4EBP1, KRT6A, KRT16, EGLN3, IL4R, KRT27, GAPDH, PI3, TGM2, RBMS1, RBM47, APOBEC3A, SERPINB1, GEM, IL13RA1, MUC1, GPRC5A, TPM3, PTGS2, SLC6A14, MSN, PYGL, EPS8L1, CXCL6, HBEGF, MVP, FST, NDRG1, S100A10, ACTR3, ANXA5, S100A8, B4GALT5, CTSL, CPE, GALNT3, TMEM265, S100A9, GPX2, ITGA2, ANXA1, FHL2, PLAAT2, HMOX1, IFI27, SDCBP2, PPP4R1, RAB5IF, SEC61G, MAL2, EMB, LY6D, MXD1, GSTA3, ALDH1A3, HIF1A, WFDC2, CAST, TMPRSS11D, S100A16, JPT1, PIP, F3, S100A14, FBLIM1, RAB10, CLIC1, EIF6, KRT23, CARHSP1, TUBA1C, ISG20, PGAM1, VMP1, RHOD, TMEM40, CSTB, TPM4, TUBB6, S100A4, METRNL, TMSB10, AQP5, KRT24, MMP1, STING1, LGALS3, CDKN2B, UPK1B, DSG3, DHRS9, ACTG1, CXCL17, KRT17, SULT2B1, FSCN1, PTP4A1, PLAU, CYP26B1, RAC1, SERPINB2, SACK1A, ISG15, ECM1, MAP4K4, ANXA2, MSMO1, PCDH1, SERPINB5, S100A2

Column: iovs-65-11-43_s006.xlsx-DEG_related_to_fig3a-1d_down_and_3d_down
Genes (111): GADD45B, CSRP2, HLF, FGFR2, PCK1, WLS, SH3YL1, ZFP36L1, TGFB2, MT1X, CYP26A1, SLC26A2, FAM3C, GLUL, FOXP1, TFAP2C, ID1, PER1, TIMP3, TSC22D3, FAM169A, EFNA1, OSR2, PLEKHH3, BHLHE40, TENT5A, PENK, GADD45G, APC, OTX1, ID2, EPAS1, VAV3, RASD1, NME3, CXADR, ERICH5, RETREG1, NTRK2, LMO4, CRIM1, TP63, XDH, PIK3R1, SYPL1, NOTCH3, PLK2, MYCBP2, RNASET2, ZFP36, BOC, ATF3, PIK3IP1, TSC2, PDCD4, TSC22D1, EGR2, ID3, SLC23A2, KRT15, BMP7, NR1D2, GSTM5, PER2, MEIS1, JAG1, CBR1, NYNRIN, ARHGEF3, ZFP36L2, DST, FAM107A, NR1D1, STK35, BCL11A, TXNIP, NR4A1, ADH1B, NR4A2, PER3, MKNK2, CIRBP, ROGDI, FOSB, DMRTA2, EGR1, DDR1, PHIP, GPHA2, GSTO1, NUCKS1, BTG2, UACA, MEIS2, IL20RB, PCMTD1, LAMB1, SYNE2, FAXDC2, XPC, FOS, MYLIP, CD81, TEF, DBP, PAX6, BCAM, BEND5, DCN, DUSP1, FGFR3

Column: iovs-65-11-43_s007.xlsx-top30_SEpc-gene
Genes (79): HMOX1, DCN, SMIM5, HLF, CLIC3, LY6G6C, S100A8, EPAS1, LGALS3, ALDH3A1, MT1X, CXCL14, DST, PLAC8, HK2, CST6, CUL3, KRT23, CBR1, KRT24, OVOL1, FAM3D, SCEL, S100A9, MEIS1, HOPX, IVNS1ABP, ECM1, LY6D, CASP6, ALDH1A3, KRT4, RAB11FIP1, ITGA6, S100A10, STK35, SERPINB2, SLC6A14, CP, CTSC, CSTB, TSG101, IGF2, MALL, NUPR1, MT3, SERPINB1, EGR2, GAPDH, APOBEC3A, LGALSL, TKT, SMARCD2, TAGLN2, FOSL2, LYZ, ENO1, TTC22, LGR4, HES1, CA6, CYP26B1, SOX7, PLAAT2, RASD1, SCNN1A, AQP3, TXNIP, JAG1, IGFBP2, LYPD2, PCK1, MYC, HBEGF, NET1, SPARC, COXFA4L2, PDCD4, SEC61A1

Column: iovs-65-11-43_s008.xlsx-top30_BEpc-gene
Genes (111): MAPK13, S100A13, KRT15, TAGLN, PABPC1, ID3, UACA, MT-ND3, CYP24A1, NR4A1, MGARP, KRT19, PLAU, DYNLRB2, CCNL1, VIM, F3, BTG2, LCAT, TSLIG1, SCD, MMP10, KIF21A, CDKN1A, DUSP1, S100A2, DSG1, PNRC1, CIRBP, PTGS2, MT-ND4, MT-ND5, TXNL4A, MT-ATP8, ZNF622, WDR74, MT-ND1, KRT24, SEMA4B, TUBA4A, UBC, TPM1, ETS2, NAA10, ID1, LUC7L, GPNMB, MT-ND2, SYNE1, CSRNP1, LY6D, NOC4L, APOE, EGR1, FN1, TYMS, ARPC1A, AREG, GADD45B, LAMC2, ANGPTL7, GTF2A1L, KLF5, GEM, TGFBI, ADH1B, TNFAIP3, RBBP6, FOS, TXNIP, PMEPA1, SGK1, SOX4, UPK1B, SERPINE1, MRPS23, LAMA3, ZFP36, MSMO1, KLF6, IER3, KRT7, PALLD, MYC, SLC38A2, ITGA2, SND1, NFKBIA, KRT17, LGALS3, NOP53, NQO1, MT-ND4L, MT-ATP6, MARCKSL1, NR1H2, TXN2, RAD21, ATP1B1, NME4, GSTM5, TSC22D1, MBD6, ATF3, PSAP, KLF10, HES1, SDC1, FOSB, MMP1, CKS2

Column: iovs-65-11-43_s009.xlsx-top30_LEpc-gene
Genes (130): NDUFS6, ID2, NQO1, DCN, SERPINE1, VMO1, MRPL20, FST, GSTA3, PMEPA1, HSPB1, AZGP1, CYP26B1, GPX2, AKR7A2, ELF3, PTGS2, PCNA, MRPS15, EIF4EBP1, CKS2, CRIM1, ITGA2, LYPD2, ERICH5, PLTP, CXCL1, GPHA2, JPT1, SERPINB1, CST6, GADD45B, S100A4, APOBEC3A, KDM6B, IGFBP2, SNAPC5, PERP, FTL, ALDH3A1, GLUL, IGFBP5, MGARP, FLNA, PGLS, GPN2, EMP3, SMC4, LAMA3, RHOC, CENPF, LAMC2, DSG3, CSRP2, CLU, STMN1, SCARA3, MMP10, CCND1, TPX2, MKI67, S100A13, KRT16, WFDC2, KRT3, CENPX, KRT5, ANLN, LMNA, TYMS, GSTZ1, RHOV, TSC22D1, CALD1, ZFP36L2, UPK1B, FIBP, PDCD5, TIMP1, FTH1, DEFB1, TNNT3, STUB1, ANXA1, S100A2, EVPL, CXCL8, CKB, IFITM1, MRPS14, RAD21, KRT14, EGR1, S100A8, ALDH1A1, CSTA, CYP24A1, FOSL1, TGFBI, TKT, MMP1, ASPM, IVL, DSG1, PTTG1, HMGB2, TRIM28, LYNX1-SLURP2, KRT12, CKS1B, POLR2I, IVNS1ABP, PENK, IGFBP7, PRC1, RGCC, FOS, KRT4, PTN, CAVIN1, KRT6A, CDH3, CSTB, PLK2, PI3, ARHGDIB, LYPD3, AREG, SERPINB2, TOP2A
